Source: Rummagene, which extracts columns of genes from supplementary tables. Genes are given as human symbols even where the study used another organism, and not in the table's order.

Genes (8): F12, SYNE2, MIS18BP1, MYBL1, GLIS3, BSPRY, GNG8, ATP8A1
Column: oncotarget-03-1700.pdf-3-Gene_symbol; oncotarget-03-1700.nxml--Gene_symbol
Caption: Using Maxstat R function and Benjamini-Hochberg multiple testing correction [8], **1**  List of the 12 probe sets associated with prognostic value in DLBCL patientsHazard ratios (HR) are indicated for each gene used to design GEP-based risk score (GERS) in DLBCL patients. Probe sets are sorted by increasing HRATP8A1GLIS3RUNDC2BC1orf133SYNE2MYBL1---GNG8C14orf106BSPRYF12

Genes (14): CDKN2D, ERCC4, ERCC6, BRSK1, DDB2, UBE4B, IL12A, BCL3, ERCC8, ERCC3, ERCC2, MC1R, RELA, POLD1
Column: oncotarget-03-1700-s002.xlsx-supp_table_1-Gene_expression-based_risk_score_in_diffuse_large_B-cell_lymphoma_-_Bret_et_al; oncotarget-03-1700-s002.xlsx-supp_table_1-Unnamed_1
Caption: with genomic instability pathways (gene sets: RESPONSE_TO_UV and RESPONSE_TO_RADIATION, P<.001, supplementary Figure S1 and **supplementary Tables S1 and S2**)

Genes (21): CDKN2D, NF1, UBE4B, RELA, ERCC4, POLD1, ERCC8, CLOCK, BRSK1, BCL3, ERCC3, GRM6, IL12A, PDE6B, NHEJ1, ERCC2, PITPNM1, PNKP, GRK1, OPN1SW, FECH
Column: oncotarget-03-1700-s002.xlsx-supp_table_2-Unnamed_1
Caption: with genomic instability pathways (gene sets: RESPONSE_TO_UV and RESPONSE_TO_RADIATION, P<.001, supplementary Figure S1 and **supplementary Tables S1 and S2**)

Genes (10): MCL1, MSTO1, RHOT2, RAF1, TOMM34, VDAC1, OPA1, MFN2, TOMM22, RAB11FIP5
Column: oncotarget-03-1700-s002.xlsx-supp_table_3-Unnamed_1
Caption: with genomic instability pathways (gene sets: RESPONSE_TO_UV and RESPONSE_TO_RADIATION, P<.001, supplementary Figure S1 and **supplementary Tables S1 and S2**)

Genes (55): FAU, RPS13, RPL11, RPL13A, RPL13, RPS24, RPL3, RPS25, RPS7, RPS12, RPL37, RPS17, RPL22, RPS14, RPL29, RPS5, RPL35, MRPS24, RPL6, RPL28, RPS15, RPL41, RPS8, RPS3A, RPS11, RPS10, RPS16, RPL7, RPLP0, MRPL52, RPL27, RPL15, RPLP1, RPS27, RPS19, RPL18, RPS6, RPL19, RPL30, RPS29, RPS15A, MRPL10, RPS21, RPS4X, RPL9, RPS18, RPL14, RPL5, RPS20, RPL7A, RPL39, RPS23, RPL31, RPLP2, RPL23A
Column: oncotarget-03-1700-s002.xlsx-supp_table_4-Unnamed_1
Caption: with genomic instability pathways (gene sets: RESPONSE_TO_UV and RESPONSE_TO_RADIATION, P<.001, supplementary Figure S1 and **supplementary Tables S1 and S2**)

Paper: PMC3681505
